Paper: PMC4303127
Source: Rummagene, which extracts columns of genes from supplementary tables. Genes are given as human symbols even where the study used another organism, and not in the table's order.

Column: 13058_2014_Article_447.pdf-4-Gene
Genes (32): ACTR2, AP1B1, ARID3A, CCM2, CXCR4, DTX2, EML4, IFNAR2, IFNGR1, IGF2R, KDM2B, KIAA0513, LILRB1, LILRB3, MAP3K7, MFHAS1, MGAT1, MICAL1, NPC2, PHACTR2, PIEZO1, PLEKHF1, RGS19, SLC15A4, ST8SIA4, TNRC6B, TTYH3, TUT4, WDFY1, XPO6, YWHAH, ZBED4
